Paper: PMC12411632
Gene lists read by software from the paper's tables and supplementary files (Rummagene). Names were converted to human gene symbols, whatever the organism studied; row order is not kept.

Column: 12276_2025_1504_MOESM3_ESM.xlsx-Global-Supplementary_Table_2_Marker_genes_for_cell_type_annotation
Genes (8): AQP3 CD28 CD4 CD40LG FOXP3 MAL SERINC5 TNFRSF4

Column: 12276_2025_1504_MOESM3_ESM.xlsx-Global-Unnamed_1
Genes (7): CD8A CD8B GZMH LRRN3 NELL2 S100B THEMIS

Column: 12276_2025_1504_MOESM3_ESM.xlsx-Global-Unnamed_2
Genes (9): CD247 CST7 FGFBP2 GNLY KLRD1 KLRF1 NKG7 SPON2 XCL1

Column: 12276_2025_1504_MOESM3_ESM.xlsx-Global-Unnamed_4
Genes (8): BANK1 CD19 CD79A CD79B IL4R MS4A1 RALGPS2 TNFRSF13C

Column: 12276_2025_1504_MOESM3_ESM.xlsx-Global-Unnamed_5
Genes (8): CD38 FKBP11 JCHAIN MZB1 TK1 TPX2 TXNDC5 TYMS

Column: 12276_2025_1504_MOESM3_ESM.xlsx-Global-Unnamed_6
Genes (7): CD14 CD163 FCN1 FOLR3 LYZ S100A9 VCAN

Column: 12276_2025_1504_MOESM3_ESM.xlsx-Global-Unnamed_7; 12276_2025_1504_MOESM3_ESM.xlsx-Myeloid-ncM
Genes (7): AIF1 C1QA C1QB CDKN1C FCGR3A LST1 PSAP

Column: 12276_2025_1504_MOESM3_ESM.xlsx-Global-Unnamed_8
Genes (9): CD1C CLEC10A CLEC9A CST3 ENHO FCER1A HLA-DPA1 HLA-DPB1 NDRG2

Column: 12276_2025_1504_MOESM3_ESM.xlsx-Global-Unnamed_9; 12276_2025_1504_MOESM3_ESM.xlsx-Myeloid-pDC
Genes (7): IL3RA ITM2C LILRA4 PLD4 SMPD3 SPIB TPM2

Column: 12276_2025_1504_MOESM3_ESM.xlsx-abT-CD4_naive
Genes (6): CAMK4 CCR7 CD4 IL6ST LEF1 TCF7

Column: 12276_2025_1504_MOESM3_ESM.xlsx-abT-CD4_Tcm
Genes (7): AQP3 CCR7 CD28 CD4 IL7R LIMS1 TCF7

Column: 12276_2025_1504_MOESM3_ESM.xlsx-abT-CD4_Tem
Genes (7): AQP3 CCL5 CD4 GZMK IL7R ITGB1 LTB

Column: 12276_2025_1504_MOESM3_ESM.xlsx-abT-CD4_Treg
Genes (6): CD4 FCRL3 FOXP3 IKZF2 RTKN2 TIGIT

Column: 12276_2025_1504_MOESM3_ESM.xlsx-abT-CD4_CTL
Genes (7): CCL5 CD4 FGFBP2 GNLY GZMA GZMH KLRG1

Column: 12276_2025_1504_MOESM3_ESM.xlsx-abT-CD8_naive
Genes (5): CCR7 CD8A CD8B CISH LEF1

Column: 12276_2025_1504_MOESM3_ESM.xlsx-abT-CD8_Tem
Genes (8): CCL5 CD8A FGFBP2 GZMA GZMB GZMH NKG7 PRF1

Column: 12276_2025_1504_MOESM3_ESM.xlsx-B-ABCs
Genes (6): CD19 CD79A FCRL5 GSTP1 MS4A1 TBX21

Column: 12276_2025_1504_MOESM3_ESM.xlsx-B-B_Memory
Genes (6): AIM2 BANK1 BLK COCH MS4A1 SSPN

Column: 12276_2025_1504_MOESM3_ESM.xlsx-B-Plasma_cell
Genes (5): CD38 FKBP11 JCHAIN MZB1 TXNDC5

Column: 12276_2025_1504_MOESM3_ESM.xlsx-B-Plasmablast
Genes (5): STMN1 TK1 TPX2 TUBA1B TYMS

Column: 12276_2025_1504_MOESM3_ESM.xlsx-Myeloid-cM
Genes (8): CD14 CD163 FCN1 FOLR3 LYZ S100A10 S100A9 VCAN

Column: 12276_2025_1504_MOESM3_ESM.xlsx-Myeloid-cDC
Genes (9): CD1C CLEC10A CST3 ENHO FCER1A HLA-DPA1 HLA-DQA1 NDRG2 PLD4

Column: 12276_2025_1504_MOESM3_ESM.xlsx-Myeloid-ASDC
Genes (6): AXL CD5 CLEC10A LILRA4 PLD4 SIGLEC6

Column: 12276_2025_1504_MOESM4_ESM.xlsx-Total-Supplementary_Table_3_Differentially_expressed_gene_analysis_results_in_total_cells_and_individual_cell_types; 12276_2025_1504_MOESM4_ESM.xlsx-CD4_T-gene; 12276_2025_1504_MOESM4_ESM.xlsx-CD8_T-gene; 12276_2025_1504_MOESM4_ESM.xlsx-gdT-gene; 12276_2025_1504_MOESM4_ESM.xlsx-NK-gene; and 8 more
Genes (100): ADAR AIF1 APOL6 BST2 C1QA CARD16 CASP1 CCL3 CCL4 CCL5 CHMP5 CMPK2 CXCL10 DDX60 DHX58 DRAP1 DYNLT1 EIF2AK2 EPSTI1 FBXO6 FCGR1A GADD45B GBP1 GBP5 HERC5 HERC6 HES4 HSH2D IFI16 IFI27 IFI35 IFI44 IFI44L IFI6 IFIH1 IFIT1 IFIT2 IFIT3 IFIT5 IFITM1 IFITM2 IFITM3 IFNAR1 IFNAR2 IFNG IFNGR1 IFNGR2 IFNLR1 IP6K2 IRF7 IRF8 IRF9 ISG15 ISG20 LAP3 LGALS3BP LGALS9 LY6E MT2A MX1 MX2 NMI OAS1 OAS2 OAS3 OASL OTOF PARP10 PARP12 PARP14 PARP9 PHF11 PLSCR1 PML PSMB9 RBCK1 REC8 RIGI RSAD2 SAMD9 SAMD9L SCO2 SERPING1 SOCS1 SP100 SP110 SPATS2L STAT1 STAT2 TAP1 TCN2 TMEM140 TNFSF10 TRIM22 UBE2L6 UNC93B1 WARS1 XAF1 ZBP1 ZC3HAV1

Column: 12276_2025_1504_MOESM5_ESM.xlsx-Geneset-Unnamed_1
Genes (119): BCL10 BTRC CARD11 CD101 CD247 CD3D CD3E CD3G CD4 CDC34 CHUK CSK CUL1 ENAH EVL FBXW11 FYB1 GRAP2 HLA-DPA1 HLA-DPB1 HLA-DQA1 HLA-DQA2 HLA-DQB1 HLA-DQB2 HLA-DRA HLA-DRB1 HLA-DRB3 HLA-DRB4 HLA-DRB5 IKBKB IKBKG INPP5D ITK LAT LCK LCP2 MALT1 MAP3K7 NCK1 NFKB1 NFKBIA PAG1 PAK1 PAK2 PAK3 PDPK1 PIK3CA PIK3CB PIK3R1 PIK3R2 PLCG1 PLCG2 PRKCQ PSMA1 PSMA2 PSMA3 PSMA4 PSMA5 PSMA6 PSMA7 PSMA8 PSMB1 PSMB10 PSMB11 PSMB2 PSMB3 PSMB4 PSMB5 PSMB6 PSMB7 PSMB8 PSMB9 PSMC1 PSMC2 PSMC3 PSMC4 PSMC5 PSMC6 PSMD1 PSMD10 PSMD11 PSMD12 PSMD13 PSMD14 PSMD2 PSMD3 PSMD4 PSMD5 PSMD6 PSMD7 PSMD8 PSMD9 PSME1 PSME2 PSME3 PSME4 PSMF1 PTEN PTPN22 PTPRC PTPRJ RELA RIPK2 RPS27A SEM1 SKP1 TAB2 TRAF6 TRAT1 UBA52 UBB UBC UBE2D1 UBE2D2 UBE2N UBE2V1 VASP WAS ZAP70

Column: 12276_2025_1504_MOESM5_ESM.xlsx-Geneset-Unnamed_2
Genes (50): AGER AZGP1 B2M CADM1 CD1A CD1B CD1C CD1D CD1E CEACAM1 CRTAM CTSC CTSH CYRIB EMP2 FADD FCGR2B GZMM HFE HLA-A HLA-B HLA-DRA HLA-DRB1 HLA-E HLA-F HLA-G HPRT1 IL12A IL12B IL12RB1 IL23A IL23R IL7R KLRC1 KLRD1 LILRB1 MICA MR1 NCKAP1L NECTIN2 P2RX7 PPP3CB PRF1 PTPRC PVR RAB27A RIPK3 SLC22A13 STX7 XCL1

Column: 12276_2025_1504_MOESM5_ESM.xlsx-Geneset-Unnamed_3
Genes (42): AKT1 BCL2 CBL CCND2 CISH CRKL FOS FOXO3 FYN GAB2 GRB2 HRAS IL2 IL2RA IL2RB IL2RG JAK1 JAK3 JUN LCK MAP2K1 MAP2K2 MAPK1 MAPK3 MAPT MYC NMI PIK3R1 PTK2B PTPN11 RAF1 RPS6 RPS6KB1 RPS6KB2 SHC1 SOCS3 SOS1 STAT1 STAT3 STAT5A STAT5B SYK

Column: 12276_2025_1504_MOESM5_ESM.xlsx-Geneset-Unnamed_4
Genes (132): AKT1 APP ATF2 ATF3 AXIN1 BCAR1 BTRC CAV1 CCNB2 CCND1 CDC42 CDK1 CDKN1A CDKN2B CITED1 COL1A2 COPS5 CREBBP CUL1 DAB2 DCP1A E2F4 E2F5 EID2 EP300 ETS1 FN1 FOS FOSB FOXH1 FOXP3 GRB2 HDAC1 HGS ITCH ITGA2 ITGB1 ITGB3 ITGB4 JUN JUNB JUND KLF10 KLF11 KLF6 LIMK2 MAP2K1 MAP2K2 MAP2K3 MAP2K4 MAP2K6 MAP3K7 MAP4K1 MAPK1 MAPK14 MAPK4 MAPK8 MAPK9 MEF2A MEF2C MET MMP1 MMP12 MYC NEDD4L NEDD9 NUP153 NUP214 PAK2 PARD6A PDK1 PIAS1 PIAS2 PIK3R1 PIK3R2 PJA1 PML PPM1A PRKAR2A PTK2 RAC1 RAF1 RBL1 RBL2 RBX1 RHOA RNF111 ROCK1 RUNX2 SHC1 SIK1 SIN3A SKI SKIL SKP1 SMAD2 SMAD3 SMAD4 SMAD7 SMURF1 SMURF2 SNIP1 SNW1 SOS1 SP1 SPTBN1 SRC STAMBPL1 STRAP SUMO1 TAB1 TERT TFDP1 TGFB1 TGFB1I1 TGFBR1 TGFBR2 TGFBR3 TGIF1 THBS1 TNC TP53 TRAF6 TRAP1 UBE2I UCHL5 WWP1 YAP1 ZEB1 ZEB2 ZFYVE16 ZFYVE9

Column: 12276_2025_1504_MOESM6_ESM.xlsx-Sheet1-Unnamed_2
Genes (6): BAG6 C6orf47 CLIC1 GPANK1 MSH5 PRB3
